Gene lists read by software from the paper's tables and supplementary files (Rummagene). Names were converted to human gene symbols, whatever the organism studied; row order is not kept.

Genes (2381): ABCA12 ABCA13 ABCA3 ABCC11 ABCG1 ABCG2 ABHD14A ABHD14B ABHD15 ABHD17C ABHD2 ABI3BP ABRACL ABRAXAS1 ACAP1 ACE ACKR3 ACO2 ACOT7 ACOX1 ACP5 ACSF2 ACSL3 ACSL5 ACSM1 ACSS3 ACTB ACTG2 ACTN4 ACTR2 ACTR3 ACVR2B ACY3 ADA2 ADAM19 ADAM8 ADCK2 ADCY1 ADCY7 ADGRF1 ADGRG1 ADGRG6 ADIRF ADORA1 ADPRS AFAP1L2 AFMID AGER AGR2 AGR3 AGRN AHCY AHNAK2 AHR AHSG AIF1 AIF1L AIG1 AKAP6 AKNA AKR1A1 AKR1B1 AKR7A2 ALB ALCAM ALDH18A1 ALDH1A1 ALDH1B1 ALDH2 ALDH3A1 ALDH3B2 ALDH5A1 ALDH7A1 ALDOB ALKBH4 ALOX15 ALOX15B ALYREF AMFR AMIGO2 AMOT AMOTL1 ANGPTL2 ANK2 ANK3 ANKHD1 ANKMY2 ANKRD44 ANKRD65 ANLN ANO1 ANO6 ANOS1 ANTXR1 ANXA9 AOC3 AP1B1 AP1M2 AP1S1 AP1S3 APBB1IP APEH APLN APLNR APOA1 APOA2 APOBEC3C APOBEC3F APOBEC3G APOBR APOC1 APOL1 APOL4 APOL6 APOM APP APRT AQP1 AQP3 AQP4 AQP5 ARAP1 ARAP2 AREG ARFGEF3 ARFRP1 ARHGAP19 ARHGAP24 ARHGAP25 ARHGAP30 ARHGAP39 ARHGAP4 ARHGAP44 ARHGAP45 ARHGAP5 ARHGAP9 ARHGEF12 ARHGEF16 ARHGEF19 ARHGEF28 ARHGEF37 ARHGEF5 ARID5A ARL13B ARL15 ARL4C ARL5A ARL5B ARL6IP1 ARMC6 ARMC7 ARMC9 ARNT2 ARPC3 ARRB1 ARRDC3 ARSD ARSG ARSI ARVCF ASMTL ASPDH ASPN ASS1 ASTN2 ATAD2 ATE1 ATF3 ATG101 ATM ATOX1 ATP13A2 ATP2A3 ATP2B4 ATP2C2 ATP5F1E ATP5MC1 ATP5MC2 ATP5MF ATP5MG ATP5PD ATP5PO ATP6V0E2 ATP6V1C2 ATP8A1 ATP8B1 ATP9A AXL AZGP1 B2M B3GALNT1 B3GALT6 B3GNT2 B3GNT5 B3GNT7 B4GALNT3 B4GALNT4 BACH1 BAD BAG2 BAIAP3 BAK1 BAMBI BANK1 BASP1 BBX BCAM BCAS4 BCL10 BCL2 BCL7A BCL7C BDKRB2 BEX2 BGN BHLHE41 BIRC3 BLNK BLVRA BMERB1 BMP2 BMP3 BMP7 BORCS6 BRMS1 BSPRY BST2 BTF3 BTG1 BTG2 BTN2A2 BTN3A1 BTN3A2 BTN3A3 C12orf75 C14orf93 C16orf89 C19orf25 C1QA C1QTNF3 C1orf115 C1orf198 C1orf226 C2orf72 C2orf81 C6orf132 C6orf47 C9orf152 CA11 CA12 CA8 CABLES1 CACFD1 CACNA1I CACNA2D2 CACNG4 CADM1 CADM4 CALCRL CALM2 CALML3 CALML5 CALR CAMK1D CAMSAP3 CANT1 CAP2 CAPG CAPN1 CAPN6 CAPS CAPZA2 CARD11 CARHSP1 CASP1 CASP10 CASP9 CASQ2 CAV1 CAV2 CAVIN1 CAVIN2 CBR1 CBR3 CBX6 CCDC102A CCDC146 CCDC170 CCDC28A CCDC3 CCDC34 CCDC59 CCDC69 CCDC8 CCDC80 CCDC85C CCDC88B CCDC88C CCDC90B CCHCR1 CCL19 CCL2 CCL21 CCL5 CCN1 CCN2 CCNB1 CCNB1IP1 CCND1 CCNF CCNG1 CCNI CCSAP CCSER2 CCT3 CCT8 CD14 CD2 CD200 CD22 CD24 CD247 CD274 CD300A CD37 CD3E CD4 CD44 CD47 CD48 CD5 CD52 CD53 CD55 CD6 CD69 CD74 CD79A CD82 CD83 CD84 CD86 CD8A CD9 CDC34 CDC42EP3 CDC42SE2 CDC50B CDC73 CDCA7L CDCP1 CDH1 CDH13 CDH2 CDH3 CDHR3 CDK14 CDK18 CDKN2B CDO1 CDON CDS1 CEACAM5 CEACAM6 CELSR1 CELSR2 CENPF CEP15 CEP250 CEP57 CERS4 CES1 CFAP126 CFAP251 CFAP263 CFAP43 CFAP45 CFB CFI CFL2 CGNL1 CGREF1 CHAD CHCHD5 CHCHD6 CHDH CHEK1 CHGB CHI3L2 CHID1 CHIT1 CHLSN CHN2 CHPF CHRDL1 CHST10 CIBAR1 CIITA CIMAP3 CIMIP1 CITED2 CKAP4 CLBA1 CLCA2 CLDN1 CLDN14 CLDN15 CLDN18 CLDN23 CLDN3 CLDN4 CLDN7 CLEC2B CLEC3B CLIC1 CLIC4 CLIC5 CLN6 CLSTN1 CLU CMTM4 CNDP2 CNGA1 CNKSR3 CNN1 CNN2 CNNM4 CNOT6L CNPY3 CNTN1 COBL COL12A1 COL14A1 COL15A1 COL16A1 COL17A1 COL1A2 COL4A6 COL6A6 COL8A1 COL8A2 COL9A2 COLEC11 COLEC12 COMT COPS9 COQ8A CORO1A CORO1B CORO1C CORO2A COTL1 COX4I1 COX6A1 COX6B1 COX7B COXFA4 CP CPA3 CPE CPEB2 CPEB3 CPEB4 CPED1 CPNE5 CPQ CPVL CPXM2 CPZ CRABP1 CRABP2 CRACDL CREB3L4 CREBRF CRIM1 CRIP1 CRISP3 CROT CRTAC1 CSDE1 CSF2RB CSF3 CSK CSRNP1 CSRP1 CTNNAL1 CTSD CTSF CTSH CTSO CTSS CTSW CTSZ CX3CL1 CX3CR1 CXADR CXCL1 CXCL10 CXCL12 CXCL14 CXCL16 CXCL2 CXCL8 CXCL9 CXCR4 CXXC5 CYB561 CYB5D2 CYBA CYBB CYBRD1 CYGB CYP27A1 CYP2J2 CYP4F22 CYP4X1 CYP51A1 CYS1 CYTH4 CYTIP DAAM1 DACH1 DACT1 DACT2 DAG1 DAPK1 DBI DBNDD1 DBP DCAF11 DCAF13 DCBLD2 DCDC2 DCN DCTPP1 DDAH1 DDB2 DDR1 DDR2 DDRGK1 DDX49 DDX54 DDX60 DEAF1 DEF6 DEGS2 DENND1B DENND1C DES DGCR2 DGCR6 DGCR6L DGKA DHCR24 DHCR7 DHRS1 DHRS12 DHRS13 DHRS2 DIO2 DIPK2A DIRAS1 DLC1 DLG2 DLG3 DMD DMKN DNAH9 DNAJA4 DNAJB1 DNAJB2 DNAJB4 DNAJB5 DNAJC12 DNAJC17 DNAL4 DNALI1 DNASE2 DOCK10 DOCK2 DOCK8 DOHH DOLPP1 DPCD DPEP1 DPP3 DPP4 DPT DPYSL2 DPYSL3 DRC4 DSG2 DSP DSTN DTNB DTX4 DUOX1 DUSP1 DUSP10 DUSP11 DUSP14 DUSP16 DUSP2 DUSP4 DUSP5 DUSP6 DYNC1I2 DYNC2I2 DYNLL2 DYRK1B DYRK3 EBP ECM1 ECM2 EDARADD EDF1 EDIL3 EDN1 EEF1A1 EEF1B2 EEF1D EEF1G EEF2 EEIG1 EFHD1 EFNA3 EFNA4 EFR3A EGFL6 EGLN3 EGR1 EGR2 EGR3 EHD3 EID1 EIF3E EIF3L EIF4B EIF5A2 EIF6 ELAPOR1 ELF3 ELF5 ELFN1 ELK3 ELL3 ELMO1 ELMO3 ELOF1 ELOVL2 EMC10 EML1 EML2 EMP2 ENAH ENC1 ENHO ENO1 ENPP1 ENPP2 ENPP3 ENTREP1 EPB41L1 EPCAM EPHA1 EPHA2 EPHA3 EPHB3 EPHX1 EPN3 EPPK1 EPS8L1 ERBB2 ERBB3 ERC1 ERGIC3 ERMP1 ERN1 ERP27 ERP29 ERRFI1 ESR1 ETS1 ETV1 ETV3 ETV4 EVI2B EVL EVPL EXOSC4 EXOSC5 EXPH5 EZR F11R F12 F2RL1 FABP4 FABP7 FADD FADS2 FAIM2 FAM107B FAM110A FAM110C FAM111A FAM117B FAM131B FAM13B FAM174B FAM204A FAM216B FAM234B FAM3B FAM3D FAM50B FAM53B FAM89B FARP2 FARSA FAS FAT2 FAU FBF1 FBL FBLN2 FBLN7 FBN1 FBP1 FBXL16 FBXL18 FBXL19 FBXL20 FBXO2 FBXO30 FBXW9 FCGBP FCGRT FCMR FDXR FEN1 FERMT1 FERMT3 FGD3 FGD4 FGD6 FGF1 FGFR2 FGFR4 FGL2 FHDC1 FHL1 FILIP1 FILIP1L FKBP2 FKBP4 FKBP8 FLNA FLNB FLNC FLRT2 FMNL1 FMO3 FMOD FN1 FN3K FNBP1 FNDC1 FNDC5 FOLR1 FOLR2 FOS FOSB FOSL1 FOXC1 FOXP1 FOXQ1 FRAS1 FRMD4B FRZB FST FTCD FUCA1 FUNDC2 FUOM FXYD1 FXYD3 FXYD6 FYB1 FYCO1 FYTTD1 FZD1 FZD7 FZD8 GAA GADD45A GADD45GIP1 GAL GALE GALM GALNT3 GALNT5 GALNT6 GAMT GAPDH GAR1 GAREM1 GASK1B GATA3 GATM GBP1 GBP2 GBP3 GBP4 GBP5 GCC1 GCNT1 GCNT2 GEM GFUS GGT1 GGT6 GGTA1 GHDC GHR GJA1 GJD3 GKAP1 GLA GLB1L2 GLCCI1 GLIPR1 GLIPR2 GLRX3 GLYATL2 GM2A GNA13 GNA15 GNAQ GNB4 GNG12 GNG2 GNG7 GNLY GOLIM4 GOLM1 GOT2 GPC6 GPD1 GPD2 GPM6A GPNMB GPR132 GPR183 GPRC5A GPRC5C GPRIN3 GPSM3 GPX4 GRAMD1C GRAMD2B GRB7 GREM2 GRHL1 GRIK3 GRK6 GRN GRWD1 GSAP GSN GSTA1 GSTA5 GSTM5 GSTO1 GSTZ1 GTF2F1 GTF3C6 GUCY1A1 GUCY1A2 GUCY1B1 GUSB GZMA H2AC6 H2AX H2BC21 H2BC5 H3-5 HAAO HACD3 HACD4 HAPLN3 HAS2 HAS3 HAUS1 HAUS4 HBA2 HBB HBEGF HCAR1 HCAR2 HDAC11 HDAC5 HDAC9 HDDC3 HDGFL2 HDGFL3 HEPH HERC5 HERC6 HEXIM2 HFE HGFAC HHAT HINT3 HIRIP3 HIVEP2 HLA-A HLA-B HLA-C HLA-DMA HLA-DMB HLA-DOA HLA-DPA1 HLA-DPB1 HLA-DQA1 HLA-DQA2 HLA-DQB1 HLA-DQB2 HLA-DRA HLA-DRB1 HLA-DRB5 HLA-E HLA-F HLA-G HLF HMCN1 HMGA1 HMGB2 HMGB3 HMGCR HMGN2 HMGN3 HOPX HPGD HPN HPRT1 HPS6 HRH1 HS6ST1 HSD17B11 HSD17B13 HSD17B6 HSD17B8 HSH2D HSPA13 HSPA2 HSPA8 HSPB6 HSPB8 HUNK HYDIN HYOU1 ICAM1 ICAM3 ICAM4 ICOSLG IDH2 IDO1 IER2 IER3 IER5 IFI27 IFI27L2 IFI30 IFI44L IFI6 IFIT1 IFIT2 IFIT3 IFIT5 IFITM10 IFT140 IFT46 IFTAP IGBP1 IGFBP2 IGFBP3 IGFLR1 IGLL5 IGSF1 IGSF3 IGSF8 IKBKE IKZF1 IKZF2 IL10RA IL16 IL17RD IL17RE IL1RN IL20RA IL27RA IL2RB IL2RG IL32 IL33 IL33R IL34 IL4R IL6 IL6R ILDR1 IMPDH2 INHBA INHBB INPP5D INTS5 IPCEF1 IPMK IPO4 IPO7 IQCE IQCK IQCN IQGAP2 IRAG2 IRF1 IRF2BP1 IRF2BP2 IRF5 IRF6 IRF8 IRF9 IRX1 ISG15 ISG20 ISLR ISYNA1 ITGA11 ITGA2 ITGA3 ITGA4 ITGA6 ITGA9 ITGAL ITGAM ITGAX ITGB1 ITGB2 ITGB4 ITGB6 ITGB7 ITGB8 ITIH5 ITM2A ITM2B ITM2C IVNS1ABP IYD JAG1 JAML JAZF1 JCAD JCHAIN JDP2 JMJD4 JPH2 JPT1 JUN JUNB JUND JUP KBTBD6 KBTBD7 KCNAB2 KCNE4 KCNJ11 KCNJ15 KCNK6 KCNMA1 KCNMB1 KCNN3 KCNN4 KCNQ1 KCNQ5 KCTD1 KCTD12 KDF1 KEAP1 KHK KIAA1217 KIAA1549 KIAA1549L KIAA1671 KIF13B KIF22 KIF5B KLC3 KLF10 KLF16 KLF5 KLF6 KLHDC7A KLHL13 KLHL15 KLHL24 KLHL5 KLK10 KLK11 KPNA2 KREMEN1 KRT13 KRT17 KRT18 KRT19 KRT4 KRT6A KRT7 KRT8 KRT81 KRTCAP3 KY KYNU L3MBTL4 LAD1 LAMB3 LAMC2 LAMTOR2 LAMTOR4 LAPTM5 LASP1 LCA5 LCK LCN2 LCP1 LCP2 LDLR LECT2 LENG1 LEO1 LEPR LFNG LGALS1 LGALS3 LGALS3BP LIF LIFR LIG1 LILRB4 LIMCH1 LIMD2 LIMK1 LIMS2 LIN7C LIPA LLGL2 LMAN2 LMNA LMNB1 LMNB2 LMO2 LMO7 LMX1B LOC728743 LONRF2 LOXL1 LPAR2 LPAR6 LPP LPXN LRBA LRCH1 LRG1 LRIG1 LRIG3 LRMDA LRP11 LRP2 LRPAP1 LRRC4 LRRC45 LRRC46 LRRC61 LRRC75B LRRC8D LRRC8E LRRN1 LRRN2 LSAMP LSM7 LSP1 LSR LTBP4 LTF LUM LY6E LY75 LYPD3 LYPD6 LYPD6B LYPLA2 LYZ LZTS1 MAB21L2 MACC1 MACROD1 MACROH2A2 MAD1L1 MAFF MAGED1 MAGED2 MAGEF1 MAGI3 MAGIX MAGOH MAL2 MAML2 MAN1B1 MAOB MAP1A MAP1B MAP1LC3A MAP3K1 MAP3K14 MAP3K20 MAP4K1 MAP7 MAPK13 MAPK15 MAPK8IP1 MAPRE1 MAPT MARCKS MARCKSL1 MARCO MARK2 MARVELD3 MATN3 MAZ MBD3 MBNL2 MBNL3 MBOAT7 MCL1 MCM2 MCM4 MCM5 MCRIP1 MCUB MDFIC MDGA1 MDK MEAF6 MECOM MEF2C MELTF MEPCE MET METRN METTL24 MEX3A MFAP4 MFAP5 MGAT3 MGMT MGP MIA2 MIEF2 MINDY2 MISP MKI67 MLF1 MLLT11 MLPH MMADHC MME MMP15 MMP24 MMP7 MMP9 MOB3B MPND MPP7 MPV17L MRC2 MREG MRPL14 MRPL17 MRPL28 MRPL3 MRPL51 MRPL54 MRPS34 MRTO4 MS4A1 MS4A8 MSMB MSN MSR1 MSRB3 MSX2 MT1E MT1F MT1G MT1M MT1X MT2A MTURN MUC15 MVD MVK MX1 MXRA5 MXRA7 MYADM MYC MYCL MYH11 MYH14 MYL6 MYL6B MYL9 MYLK MYO1F MYO1G MYO5B MZB1 MZT2A MZT2B N4BP2L1 N4BP3 NAALADL2 NAB2 NACA2 NACC1 NALF2 NANS NAP1L4 NAT14 NAXE NBEAL1 NCALD NCDN NCEH1 NCKAP5 NCOA7 NCS1 NDNF NDST1 NDUFA13 NDUFA5 NDUFS6 NECAB2 NECTIN1 NECTIN2 NEDD4L NEK11 NEK7 NEMP1 NENF NEO1 NES NET1 NETO2 NEU1 NEXN NFATC1 NFE2L3 NFIA NFIB NFIX NFKB2 NFKBIE NFKBIL1 NFYB NGFR NHERF1 NHSL1 NHSL3 NIBAN1 NIBAN2 NINJ1 NINJ2 NIPAL3 NIPSNAP1 NLE1 NLRC5 NMNAT3 NMRAL1 NMRK1 NOB1 NOC2L NOP53 NOS1AP NOSIP NOTCH1 NOTUM NPAS3 NPM1 NPM3 NPR3 NPTXR NR1D2 NR2C2AP NR3C1 NR3C2 NR4A1 NR4A2 NR4A3 NREP NRP1 NRP2 NRXN3 NSMCE1 NSUN6 NT5DC1 NT5E NTAN1 NTHL1 NTM NTRK2 NUBP2 NUCB2 NUCKS1 NUDC NUDT1 NUP210 NXN NYNRIN OAS1 OASL OCIAD2 OCLN ODAD1 OFD1 OGDH OGFOD3 OLA1 OLFML2A OLFML2B OLFML3 OLR1 ORC3 ORMDL3 OSBPL6 OTUD1 OVGP1 OXER1 P3H3 P3H4 P4HB P4HTM PABPC3 PACSIN3 PADI2 PAFAH1B3 PAGR1 PAK4 PAK6 PALLD PALM3 PAMR1 PANX1 PAPLN PAPSS1 PAQR4 PAQR7 PAQR8 PARD3B PARD6B PARP1 PARP10 PARP14 PARVG PATJ PATZ1 PBX1 PBXIP1 PCBP2 PCDH17 PCDH7 PCDHGC3 PCOLCE PCOLCE2 PCSK6 PCSK7 PCYOX1 PDAP1 PDCD5 PDCL3 PDE4B PDE5A PDE9A PDIA3 PDIA4 PDK1 PDLIM3 PDZD2 PDZK1IP1 PEBP1 PEG10 PELI2 PER2 PER3 PES1 PET100 PFKFB3 PGAP2 PGAP3 PGM2L1 PGM5 PGPEP1 PGR PHACTR1 PHACTR2 PHB1 PHETA1 PHF23 PHF3 PHGDH PHLDA1 PHLDB3 PHYH PIGR PIK3AP1 PIK3C2B PIK3CD PIK3IP1 PIK3R2 PIM2 PIP PITPNM3 PJA2 PKHD1 PKIA PKIB PKIG PKM PKNOX1 PKP2 PKP3 PKP4 PLA2G7 PLAAT4 PLAC8 PLAT PLAUR PLBD1 PLCB1 PLCB2 PLCG2 PLD1 PLD2 PLD3 PLD6 PLEK PLEKHA1 PLEKHA2 PLEKHA4 PLEKHA6 PLEKHB1 PLEKHF2 PLEKHO1 PLIN3 PLK2 PLN PLPP2 PLXDC1 PLXNB2 PLXNC1 PMEPA1 PMVK PNMA8A PNPO PNRC1 POC1B PODNL1 PODXL2 POGLUT3 POLD1 POLH POLR2F POLR2M POLR3H POLR3K POU2AF1 POU2F2 PPDPF PPFIA3 PPFIBP2 PPL PPM1H PPP1CA PPP1CB PPP1R10 PPP1R12A PPP1R12B PPP1R14B PPP1R15A PPP1R15B PPP1R1B PPP1R26 PPP1R37 PPP1R3B PPP2R5C PPP2R5E PQBP1 PRAG1 PRDM1 PRDX2 PRDX5 PREX1 PRKACB PRKAR1B PRKAR2A PRKCB PRKCSH PRKCZ PRKX PRLR PRNP PROC PROM1 PRPF19 PRPF6 PRR15L PRR29 PRRG2 PRRG4 PRRX1 PRSS12 PRSS16 PRSS23 PRSS8 PRX PRXL2A PRXL2B PSD PSD4 PSMB10 PSMB3 PSMB8 PSMB9 PSMC3 PSMD12 PSME2 PTBP3 PTGDS PTGER4 PTGFRN PTGIS PTGS1 PTGS2 PTHLH PTK2B PTK6 PTK7 PTN PTP4A1 PTPA PTPN6 PTPRC PTPRCAP PTPRF PTPRJ PTPRN2 PTPRR PTPRT PTRHD1 PUF60 PXMP4 PYCARD PYCR1 PYCR3 PYGB QPCT QPRT QSOX1 R3HCC1 RAB11FIP1 RAB11FIP4 RAB13 RAB15 RAB17 RAB23 RAB25 RAB27B RAB33B RAB3D RAB6C RABEP2 RABGAP1L RAC2 RAC3 RACK1 RAD23B RAI14 RALGDS RALGPS2 RAMP1 RANGAP1 RAP1A RAP1GAP RAP2B RAPGEFL1 RARG RASAL3 RASD2 RASGEF1B RASGRP1 RASSF2 RASSF3 RASSF5 RASSF7 RBBP8 RBM38 RBM47 RBMS1 RBP1 RBP4 RCAN1 RCC1 RCC2 RDX REEP6 REL RELL1 RESF1 RET RETREG3 REXO4 RFK RFNG RFX2 RFXANK RGMB RGS1 RGS10 RGS12 RGS14 RGS16 RGS3 RGS5 RHOB RHOBTB2 RHOD RHOH RHOV RHPN2 RIMS3 RIOX1 RIPK2 RIPK4 RIPOR2 RITA1 RMND5A RNASEH2A RNASET2 RND1 RND3 RNF11 RNF115 RNF125 RNF128 RNF144B RNF187 RNF43 ROBO1 ROBO2 ROCK1 ROCK2 ROGDI ROMO1 RORC RPF2 RPL11 RPL12 RPL13A RPL14 RPL18 RPL18A RPL19 RPL22 RPL23A RPL24 RPL26 RPL27 RPL27A RPL3 RPL30 RPL31 RPL32 RPL34 RPL35 RPL35A RPL36 RPL37 RPL37A RPL38 RPL39 RPL39L RPL5 RPL7A RPL8 RPL9 RPLP0 RPLP1 RPP25L RPS11 RPS12 RPS13 RPS14 RPS15A RPS16 RPS18 RPS19 RPS2 RPS20 RPS21 RPS23 RPS24 RPS25 RPS28 RPS29 RPS3 RPS4X RPS5 RPS6 RPS6KA1 RPS8 RPS9 RPUSD2 RRAD RRBP1 RRM2B RRP1 RRP12 RRP7A RSAD2 RSPH1 RTKN RTKN2 RTN2 RTN4RL1 RUNDC1 RUNX3 RUVBL1 RUVBL2 RWDD1 RWDD3 RXFP1 S100A13 S100A14 SACK1F SACK1H SALL2 SAMD12 SAMD9 SAMD9L SARNP SART1 SASH3 SAT1 SAT2 SBK1 SBSPON SCAI SCAMP5 SCARA3 SCD5 SCGB1A1 SCGB3A1 SCGB3A2 SCN4B SCNN1G SCRN2 SCUBE2 SDC1 SDC3 SDC4 SDF2L1 SDK2 SEC14L2 SEC23A SEC62 SECTM1 SEL1L3 SELE SELENOP SELL SELPLG SEMA3A SEMA3C SEMA4A SEMA4B SEMA4D SEMA5A SEMA6D SEMG1 SEMG2 SEPTIN1 SEPTIN6 SEPTIN7 SEPTIN9 SERHL2 SERINC2 SERINC5 SERPINA1 SERPINA5 SERPINB9 SERPINE2 SERTAD1 SERTAD2 SEZ6L2 SFMBT2 SFN SFRP1 SFRP2 SFRP4 SFXN5 SGCB SGCD SGCE SGMS1 SGMS2 SH2D4A SH3BGRL SH3BP1 SH3BP4 SH3RF1 SH3YL1 SHANK2 SHBG SHC3 SHISA2 SHMT1 SHROOM2 SHROOM3 SIDT1 SIGIRR SIK2 SIL1 SIPA1L3 SIRT1 SIRT5 SKAP1 SKIL SLAIN1 SLAMF7 SLC12A2 SLC12A8 SLC14A1 SLC15A2 SLC16A14 SLC16A4 SLC18B1 SLC1A1 SLC1A4 SLC24A1 SLC25A15 SLC25A29 SLC27A1 SLC27A5 SLC29A1 SLC29A3 SLC35B2 SLC35D4 SLC35F2 SLC37A1 SLC38A1 SLC38A3 SLC38A5 SLC39A11 SLC39A4 SLC39A6 SLC39A7 SLC40A1 SLC44A1 SLC44A3 SLC44A4 SLC46A1 SLC47A1 SLC4A4 SLC52A3 SLC8A1 SLC9A1 SLCO3A1 SLFN5 SLIT3 SLITRK6 SLMAP SLPI SMAP2 SMARCA4 SMO SMOC2 SMOX SMPDL3B SNCG SNF8 SNPH SNRK SNRNP35 SNRPF SNRPG SNTB1 SNTN SNX10 SNX5 SOCS2 SOCS6 SORBS2 SORD SORL1 SOWAHC SOX12 SOX17 SOX4 SOX7 SP110 SP4 SP6 SPAG6 SPATA13 SPATA18 SPATA2L SPATA7 SPDEF SPI1 SPINT1 SPINT2 SPIRE2 SPMIP6 SPN SPOCK2 SPP1 SPP2 SPRED1 SPRY1 SPTBN2 SPTLC3 SQLE SRARP SRC SRD5A1 SREBF2 SRF SRGAP3 SSBP3 SSC5D SSH3 SSNA1 SSPN SSX2IP ST14 ST6GAL1 ST6GALNAC1 ST6GALNAC2 ST6GALNAC5 ST8SIA4 STAC STAP2 STARD10 STAT1 STC1 STC2 STEAP4 STK17A STK17B STK4 STMN1 STMN3 STON2 STRBP STRN3 STX11 STXBP2 STYXL1 SUB1 SUCO SUGT1 SULF1 SULT2B1 SURF2 SURF6 SUSD2 SUSD3 SUSD4 SYK SYNE4 SYNGR1 SYNGR2 SYNM SYNPO2 SYT11 SYT12 SYT7 SYTL1 TACC3 TACR2 TACSTD2 TAF13 TAGLN TAP1 TAPBPL TAX1BP3 TBC1D10C TBC1D2 TBC1D24 TBC1D9 TBL1XR1 TCEA2 TCEA3 TCEAL3 TCF4 TCF7 TCIM TCTN2 TDP1 TDRP TECR TENM4 TENT5C TES TEX264 TFF1 TFF3 TFPI2 TFPT TGFA TGFB2 TGFBR1 TGIF1 TGIF2 THBS1 THBS2 THBS4 THEM6 THEMIS2 THNSL1 THNSL2 THOP1 THSD4 THY1 TIFA TIMM13 TIPARP TIPE1 TJP3 TK1 TKFC TLR4 TLR5 TM4SF1 TM7SF2 TMC4 TMC6 TMC8 TMCO4 TMED1 TMED3 TMED9 TMEM101 TMEM123 TMEM125 TMEM130 TMEM131L TMEM132A TMEM139 TMEM140 TMEM141 TMEM187 TMEM190 TMEM219 TMEM229B TMEM25 TMEM250 TMEM37 TMEM42 TMEM45B TMEM51 TMEM54 TMEM79 TMEM86A TMEM86B TMEM9 TMEM97 TMEM98 TMOD3 TMPRSS13 TMPRSS6 TMX4 TNC TNFAIP3 TNFAIP8 TNFRSF12A TNFRSF1B TNFRSF21 TNFSF10 TNFSF12 TNFSF13 TNFSF15 TNK1 TNNC1 TNXB TOM1L1 TOMM40 TOMM7 TONSL TOP1MT TP53 TP53BP2 TP53INP1 TP53INP2 TPD52 TPM2 TPPP TPPP3 TPRN TPT1 TRAF2 TRAPPC6A TREM1 TREM2 TRERF1 TRIB1 TRIL TRIM11 TRIM14 TRIM2 TRIM22 TRIM28 TRIM29 TRMT112 TRPM2 TRUB2 TSHZ2 TSPAN1 TSPAN11 TSPAN12 TSPAN13 TSPAN18 TSPAN2 TSPAN33 TSPAN5 TSPAN9 TSR3 TSSC4 TSTD1 TTC39A TTC9 TTLL1 TTYH1 TUBA1A TUBA4A TUBB2B TUBB3 TUBB4B TUBE1 TUFM TUFT1 TUSC3 TUT7 TWF2 TWSG1 TXN TXNDC16 TYRO3 TYROBP UBD UBE2L6 UBE2NL UBL3 UBTF UBXN10 UCK2 UGCG UNC13D UNC5B UNC5CL UNC93B1 UPB1 UPK3B UQCC2 UQCC3 UST UTRN VAMP8 VANGL2 VCAM1 VEGFB VEGFC VIM VIP VLDLR VMP1 VPS18 VPS37B VSIG10 VSIG2 VWA1 WAS WDFY4 WEE1 WFDC1 WFDC2 WIF1 WIPF1 WLS WNT4 WWC1 WWC2 WWOX XBP1 XPNPEP2 XRCC1 XYLT2 YIPF2 YJU2 YPEL1 YPEL3 YPEL5 ZBED8 ZBTB10 ZBTB21 ZBTB22 ZBTB33 ZBTB42 ZBTB7C ZBTB9 ZC3H12A ZC3H6 ZCCHC7 ZDHHC12 ZDHHC2 ZEB1 ZEB2 ZFP1 ZFP14 ZFP36 ZFP36L1 ZFYVE19 ZFYVE28 ZFYVE9 ZG16 ZG16B ZMAT3 ZMAT5 ZMYND10 ZNF14 ZNF185 ZNF260 ZNF267 ZNF324 ZNF329 ZNF33B ZNF358 ZNF362 ZNF385A ZNF395 ZNF428 ZNF469 ZNF48 ZNF511 ZNF544 ZNF548 ZNF593 ZNF629 ZNF678 ZNF688 ZNF689 ZNF704 ZNF709 ZNF710 ZNF74 ZNF750 ZNF786 ZNF853 ZNHIT2 ZPR1 ZRSR2 ZSCAN18
Column: 41467_2017_1027_MOESM4_ESM.xlsx-Up_N-H-Upregulated_gene_in_NAT_vs_Healthy

Genes (53): ADCYAP1 ADCYAP1R1 ADRA1A ADRA1B ADRA1D AFP AGR2 APP BDNF CAMK4 CD244 CHRM1 CHRM3 CTNNB1 DGCR8 DRD1 EGR2 EGR4 ELK1 ELK3 ELK4 EPHB1 ETS2 F2RL3 F3 FASLG FBXO25 FGF1 FOSB FOSL1 FOXO3 GFRA2 GNA13 GNRH1 HTT IFNG IL27 IPMK KIDINS220 KLB MRTFA NRG1 NRTN PDGFB PTH RAB7A RARG SNAI2 SRF TGFB1 TGFB2 TNF UTS2
Column: 41467_2017_1027_MOESM7_ESM.xlsx-Breast_UD-Upstream_Regulator

Genes (74): ACTG1 CHUK CYP11B2 DES DGCR8 DKK3 DMD EGFR EGR1 ERBB2 ERBB3 ERBB4 FGF2 FOXA1 FOXA2 FOXF1 FOXF2 GATA4 GNA12 GNA13 H3C14 HDAC2 HOXB8 HOXC8 HRAS HTT IFNA2 IFNG IKBKB IKBKG IL10RA IL1B INHA IPMK ITGA1 KCNMA1 LPXN LTBR MAPK1 MAPKAPK3 MED28 MRTFA MTF1 MYH11 MYOCD OLFM2 PDLIM2 PKD1 PKN1 PPIF PRL RASSF1 RCE1 RET SCT SF1 SGCB SGCD SMARCA4 SP1 SP3 SPRY4 SQSTM1 SRF STK17A TGFB1 TGFB3 TNF TP53 TSC2 VCAN VEGFA VHL YY1
Column: 41467_2017_1027_MOESM7_ESM.xlsx-Colon_UD-Upstream_Regulator

Genes (55): ADRB3 AFP AGR2 APOE BMP1 CD244 CHRM1 CHRM3 CHUK DACH1 DRD1 DSPP EGF EGFR ELK3 EPHB1 ERBB3 F10 F2R F2RL3 F3 F7 FAS FBXO25 FGF1 FGF2 HGF HIF1A HMGA1 HNF1B IGF1 IKBKG IL10RA IL6 INS KIDINS220 KLB LEP MAPK9 MECP2 NFKBIA NRG1 PPARA PRL PTGS2 RAB7A RARG RASSF1 RET SFTPA1 SMAD3 SP1 TNF TWIST1 YAP1
Column: 41467_2017_1027_MOESM7_ESM.xlsx-Liver_UD-Upstream_Regulator

Genes (53): ACP1 CAV1 CCN5 CDX2 CEBPA CELA2A CINP CRABP1 CREM CYP4A11 DKK1 DLL4 DUSP5 EEF2K EGR2 EP300 ESR1 ETV5 FBXO32 FGF8 HIC1 HIVEP2 HOXA1 HOXC8 IFNG IGF2BP3 IL1B KCNK9 KLF4 KMT2D LPAR3 LRP6 MCPH1 NAB1 NBR1 PIM1 PPARG SFRP1 SOX2 SP1 STAT5A STAT5B TDG TGFB1 TNF TP53 TP63 USP21 VCAM1 VEGFA WWP1 ZC3H8 ZEB1
Column: 41467_2017_1027_MOESM7_ESM.xlsx-Prostate_UD-Upstream_Regulator

Paper: PMC5651823
